Paper: PMC7220853
Source: Rummagene, which extracts columns of genes from supplementary tables. Genes are given as human symbols even where the study used another organism, and not in the table's order.

Column: 41591_2020_844_MOESM2_ESM.xlsx-Supplementary_Table_1-geneset_descriptions
Caption: predicted droplets containing only ambient RNA and no cells using EmptyDrops (part of DropletUtils, v**1**)  Supplementary Table 1
Genes (32): NCOR2, MUC1, CFH, UCHL1, TH, SOX2, PDGFRA, CA8, VIM, FOXJ1, PROM1, MAG, APOE, TPSAB1, MRC1, STMN2, HOPX, PECAM1, PAX3, CD99, THY1, AGER, FDX1, JCHAIN, SFTPC, MITF, MYCN, SFTPB, PTPRC, LGALS3, KRT8, KRT5

Column: 41591_2020_844_MOESM2_ESM.xlsx-Supplementary_Table_1-Unnamed_3
Caption: predicted droplets containing only ambient RNA and no cells using EmptyDrops (part of DropletUtils, v**1**)  Supplementary Table 1
Genes (33): SFTPA1, CST3, EWSR1, NGFR, HAND2, ACTA2, KIT, CD163, CDH5, S100B, TUBB4A, SLC1A2, HOPX, KRT18, CDH3, TPSB2, MBP, SOX10, DDR2, PHOX2B, AFP, FOXO1, MUC2, FDXR, ANXA1, PCSK1N, LHFPL3, TUBA1A, CD99, THEMIS, TMEM119, ASCL1, DLX5

Column: 41591_2020_844_MOESM2_ESM.xlsx-Supplementary_Table_1-Unnamed_4
Caption: predicted droplets containing only ambient RNA and no cells using EmptyDrops (part of DropletUtils, v**1**)  Supplementary Table 1
Genes (33): PMP22, SLC1A3, OLIG1, FOXD3, MLANA, CLU, MUC5AC, AQP5, SFTPB, FLI1, ANXA2, BEX1, B4GALNT1, CPA3, EPCAM, ISL1, DCN, P2RY12, ALB, ITGAM, CYP11A1, AXL, IL7R, ASCL1, TEK, TUBB2B, FGF10, SCGB1A1, PAX7, CD24, ABCG2, CNTN1, S100A8

Column: 41591_2020_844_MOESM2_ESM.xlsx-Supplementary_Table_1-Unnamed_5
Caption: predicted droplets containing only ambient RNA and no cells using EmptyDrops (part of DropletUtils, v**1**)  Supplementary Table 1
Genes (29): GSTA4, BCAN, CAV1, CD247, KIT, CD24, SOX10, MYOG, CHI3L1, TUBB3, S100A9, ZBTB20, IFITM3, NES, RBPJ, PLP1, KRT14, TBX4, MT3, AQP3, ASCL3, CSF1R, ALDOC, PHOX2B, CYP11B1, GJA3, RTN1, PDPN, FOXF1

Column: 41591_2020_844_MOESM2_ESM.xlsx-Supplementary_Table_1-Unnamed_6
Caption: predicted droplets containing only ambient RNA and no cells using EmptyDrops (part of DropletUtils, v**1**)  Supplementary Table 1
Genes (28): CYP11B2, ETV5, GATA3, CHGA, MMP17, FCER1G, CD96, MS4A4A, GFAP, MT2A, B4GALNT1, PLPPR1, GPC2, MYOD1, CAV1, RND3, CRMP1, MCL1, ERBB3, NAMPT, MZB1, GSN, VIM, B3GAT1, KRT15, THY1, CX3CR1, TIMP1

Column: 41591_2020_844_MOESM2_ESM.xlsx-Supplementary_Table_1-Unnamed_7
Caption: predicted droplets containing only ambient RNA and no cells using EmptyDrops (part of DropletUtils, v**1**)  Supplementary Table 1
Genes (19): ITGB4, HLA-C, PAM, FZD6, ACTA1, CD40, OCA2, PDGFRA, CD34, COL1A1, TMSB15A, HEPN1, MS4A6A, ABCA3, CLU, MS4A1, OLIG1, MAP1B, TBX2

Column: 41591_2020_844_MOESM2_ESM.xlsx-Supplementary_Table_1-Unnamed_8
Caption: predicted droplets containing only ambient RNA and no cells using EmptyDrops (part of DropletUtils, v**1**)  Supplementary Table 1
Genes (17): APOD, LAMP3, SIGLEC1, LGALS1, IL6, NNAT, GPM6B, MYC, COL1A2, GAL, MYH7, THY1, NCAM1, TMT1B, NCAN, CLEC11A, LYZ

Column: 41591_2020_844_MOESM2_ESM.xlsx-Supplementary_Table_1-Unnamed_9
Caption: predicted droplets containing only ambient RNA and no cells using EmptyDrops (part of DropletUtils, v**1**)  Supplementary Table 1
Genes (16): DES, CCL3, PDGFB, MYH3, LPCAT1, NKAIN4, SLC38A1, CCN1, C1QA, SPARC, ELAVL4, CACNA1D, MYCN, SOX10, TUBA1A, ZFP36

Column: 41591_2020_844_MOESM2_ESM.xlsx-Supplementary_Table_1-Unnamed_10
Caption: predicted droplets containing only ambient RNA and no cells using EmptyDrops (part of DropletUtils, v**1**)  Supplementary Table 1
Genes (14): KCNK3, MYL1, DCX, PGC, CFI, CLASP2, MSR1, PLTP, BEX3, GPR137B, CCL4, SLC1A3, SALL1, SCRG1

Column: 41591_2020_844_MOESM2_ESM.xlsx-Supplementary_Table_1-Unnamed_11
Caption: predicted droplets containing only ambient RNA and no cells using EmptyDrops (part of DropletUtils, v**1**)  Supplementary Table 1
Genes (12): NSG2, PLLP, NAPSA, SAT1, S100A10, EGFR, KCNK9, CD9, TYR, CD68, SCG3, RYR1

Column: 41591_2020_844_MOESM2_ESM.xlsx-Supplementary_Table_1-Unnamed_12
Caption: predicted droplets containing only ambient RNA and no cells using EmptyDrops (part of DropletUtils, v**1**)  Supplementary Table 1
Genes (11): TYRP1, TTC3, CD63, ELMO1, ITGAM, A2M, KCNJ5, NREP, CKB, FOXO1, S100A16

Column: 41591_2020_844_MOESM2_ESM.xlsx-Supplementary_Table_1-Unnamed_13
Caption: predicted droplets containing only ambient RNA and no cells using EmptyDrops (part of DropletUtils, v**1**)  Supplementary Table 1
Genes (10): ADGRE1, LGR5, GSN, KCNAB2, AQP4, PTGDS, CLIC1, NEB, ATCAY, SOX4

Column: 41591_2020_844_MOESM2_ESM.xlsx-Supplementary_Table_1-Unnamed_14
Caption: predicted droplets containing only ambient RNA and no cells using EmptyDrops (part of DropletUtils, v**1**)  Supplementary Table 1
Genes (11): PIR, DLL3, S100B, NPNT, PTPRS, STMN1, SPARCL1, CD14, GATM, MYOM3, C1S

Column: 41591_2020_844_MOESM2_ESM.xlsx-Supplementary_Table_1-Unnamed_15
Caption: predicted droplets containing only ambient RNA and no cells using EmptyDrops (part of DropletUtils, v**1**)  Supplementary Table 1
Genes (11): GNG2, RAMP1, STMN1, P4HA1, TRIM63, AIF1, LGR5, TNFRSF14, STMN4, C1R, TNR

Column: 41591_2020_844_MOESM2_ESM.xlsx-Supplementary_Table_1-Unnamed_16
Caption: predicted droplets containing only ambient RNA and no cells using EmptyDrops (part of DropletUtils, v**1**)  Supplementary Table 1
Genes (10): GPC2, SERPINH1, TAGLN3, CCL3, PLOD2, COL20A1, DMD, VPREB3, SEC61G, FARP2

Column: 41591_2020_844_MOESM2_ESM.xlsx-Supplementary_Table_1-Unnamed_17
Caption: predicted droplets containing only ambient RNA and no cells using EmptyDrops (part of DropletUtils, v**1**)  Supplementary Table 1
Genes (10): CCL4, NRN1, CD9, CD44, CCND1, MB, DACH1, MLLT11, QPCT, NOL4L

Column: 41591_2020_844_MOESM2_ESM.xlsx-Supplementary_Table_1-Unnamed_18
Caption: predicted droplets containing only ambient RNA and no cells using EmptyDrops (part of DropletUtils, v**1**)  Supplementary Table 1
Genes (9): IER2, CD200, TPM2, DSEL, GPR37L1, RCAN1, SLC45A2, ADM, AGTR1

Column: 41591_2020_844_MOESM2_ESM.xlsx-Supplementary_Table_1-Unnamed_19
Caption: predicted droplets containing only ambient RNA and no cells using EmptyDrops (part of DropletUtils, v**1**)  Supplementary Table 1
Genes (10): TPM3, ATF3, S100A11, IER3, SHH, GFAP, IGFBPL1, PCDH15, MTSS1, WIPI1

Column: 41591_2020_844_MOESM2_ESM.xlsx-Supplementary_Table_1-Unnamed_20
Caption: predicted droplets containing only ambient RNA and no cells using EmptyDrops (part of DropletUtils, v**1**)  Supplementary Table 1
Genes (10): NEFM, MCOLN1, CKM, B2M, CA12, LIMA1, DYNC1I1, EGR2, IP6K2, ANXA5

Column: 41591_2020_844_MOESM2_ESM.xlsx-Supplementary_Table_1-Unnamed_21
Caption: predicted droplets containing only ambient RNA and no cells using EmptyDrops (part of DropletUtils, v**1**)  Supplementary Table 1
Genes (10): NNMT, AGT, TMEM35A, HSPB1, MYOM1, DAB2, EGR3, NSG1, SNX22, WFDC1

Column: 41591_2020_844_MOESM2_ESM.xlsx-Supplementary_Table_1-Unnamed_22
Caption: predicted droplets containing only ambient RNA and no cells using EmptyDrops (part of DropletUtils, v**1**)  Supplementary Table 1
Genes (9): IGF2, MT1X, JPT1, GPR17, HLA-B, APH1B, VSNL1, MARCKSL1, EGF

Column: 41591_2020_844_MOESM2_ESM.xlsx-Supplementary_Table_1-Unnamed_23
Caption: predicted droplets containing only ambient RNA and no cells using EmptyDrops (part of DropletUtils, v**1**)  Supplementary Table 1
Genes (9): PON2, CAST, ACTN1, THY1, EMP3, DLX1, UAP1L1, HDAC2, ANO4

Column: 41591_2020_844_MOESM2_ESM.xlsx-Supplementary_Table_1-Unnamed_24
Caption: predicted droplets containing only ambient RNA and no cells using EmptyDrops (part of DropletUtils, v**1**)  Supplementary Table 1
Genes (9): PGK1, SOX11, VCAN, BEX2, F3, TBC1D16, DTNA, TTN, SOX6

Column: 41591_2020_844_MOESM2_ESM.xlsx-Supplementary_Table_1-Unnamed_25
Caption: predicted droplets containing only ambient RNA and no cells using EmptyDrops (part of DropletUtils, v**1**)  Supplementary Table 1
Genes (7): BASP1, NR4A2, ATP1B2, MYBPC1, MGP, HLA-A, FNBP1L

Column: 41591_2020_844_MOESM2_ESM.xlsx-Supplementary_Table_1-Unnamed_26
Caption: predicted droplets containing only ambient RNA and no cells using EmptyDrops (part of DropletUtils, v**1**)  Supplementary Table 1
Genes (6): NFKBIZ, CRYAB, TCAP, MICAL1, MLC1, DLX6

Column: 41591_2020_844_MOESM2_ESM.xlsx-Supplementary_Table_1-Unnamed_27
Caption: predicted droplets containing only ambient RNA and no cells using EmptyDrops (part of DropletUtils, v**1**)  Supplementary Table 1
Genes (6): FN1, KMT2E, TNNC1, TUBB2A, FABP7, SELENOP

Column: 41591_2020_844_MOESM2_ESM.xlsx-Supplementary_Table_1-Unnamed_28
Caption: predicted droplets containing only ambient RNA and no cells using EmptyDrops (part of DropletUtils, v**1**)  Supplementary Table 1
Genes (6): ZNF286A, SDC2, DBN1, ATP1A2, TNNC2, BST2

Column: 41591_2020_844_MOESM2_ESM.xlsx-Supplementary_Table_1-Unnamed_29
Caption: predicted droplets containing only ambient RNA and no cells using EmptyDrops (part of DropletUtils, v**1**)  Supplementary Table 1
Genes (6): TNNT1, SRPX, NDRG1, MAP1B, PLK2, TNFRSF1A

Column: 41591_2020_844_MOESM2_ESM.xlsx-Supplementary_Table_1-Unnamed_30
Caption: predicted droplets containing only ambient RNA and no cells using EmptyDrops (part of DropletUtils, v**1**)  Supplementary Table 1
Genes (5): TNC, TNNT3, NDRG2, BNIP3, FBXO11

Column: 41591_2020_844_MOESM2_ESM.xlsx-Supplementary_Table_1-Unnamed_31
Caption: predicted droplets containing only ambient RNA and no cells using EmptyDrops (part of DropletUtils, v**1**)  Supplementary Table 1
Genes (6): MYL2, RBP1, TAGLN2, CHGB, ABCA1, ITGA7

Column: 41591_2020_844_MOESM2_ESM.xlsx-Supplementary_Table_1-Unnamed_32
Caption: predicted droplets containing only ambient RNA and no cells using EmptyDrops (part of DropletUtils, v**1**)  Supplementary Table 1
Genes (5): SLC2A3, LAMB2, MYPN, DBI, DPYSL3

Column: 41591_2020_844_MOESM2_ESM.xlsx-Supplementary_Table_1-Unnamed_33
Caption: predicted droplets containing only ambient RNA and no cells using EmptyDrops (part of DropletUtils, v**1**)  Supplementary Table 1
Genes (5): KLHDC8A, PDPN, ATP13A4, MYO18B, HILPDA

Column: 41591_2020_844_MOESM2_ESM.xlsx-Supplementary_Table_1-Unnamed_34
Caption: predicted droplets containing only ambient RNA and no cells using EmptyDrops (part of DropletUtils, v**1**)  Supplementary Table 1
Genes (5): TRDN, SLC1A2, AKAP12, WWTR1, PKIA

Column: 41591_2020_844_MOESM2_ESM.xlsx-Supplementary_Table_1-Unnamed_36
Caption: predicted droplets containing only ambient RNA and no cells using EmptyDrops (part of DropletUtils, v**1**)  Supplementary Table 1
Genes (5): CA2, MYH1, LDHA, PPP1R15A, RBFOX2

Column: 41591_2020_844_MOESM2_ESM.xlsx-Supplementary_Table_1-Unnamed_37
Caption: predicted droplets containing only ambient RNA and no cells using EmptyDrops (part of DropletUtils, v**1**)  Supplementary Table 1
Genes (5): ALDH1L1, KCNH7, CHPF, MYH2, EFEMP1

Column: 41591_2020_844_MOESM2_ESM.xlsx-Supplementary_Table_1-Unnamed_38
Caption: predicted droplets containing only ambient RNA and no cells using EmptyDrops (part of DropletUtils, v**1**)  Supplementary Table 1
Genes (5): MYH4, DOK5, KLHL4, HLA-E, PAK3

Column: 41591_2020_844_MOESM2_ESM.xlsx-Supplementary_Table_1-Unnamed_39
Caption: predicted droplets containing only ambient RNA and no cells using EmptyDrops (part of DropletUtils, v**1**)  Supplementary Table 1
Genes (5): SMIM3, PFN2, SLC2A4, MGST1, ITGB8

Column: 41591_2020_844_MOESM2_ESM.xlsx-Supplementary_Table_1-Unnamed_40
Caption: predicted droplets containing only ambient RNA and no cells using EmptyDrops (part of DropletUtils, v**1**)  Supplementary Table 1
Genes (5): B4GALNT1, MYL3, BCAN, CNN3, TUBB6
